Paper: PMC12661282
Source: Rummagene, which extracts columns of genes from supplementary tables. Genes are given as human symbols even where the study used another organism, and not in the table's order.

Column: EPI-66-4538-s005.xlsx-NTCnoRAPAPROLIFnoRAPA-genname
Genes (229): ACSBG1 ADGRE5 ADGRL4 AHNAK AHNAK2 ANXA2 APOD APOE ATAD2 ATP2B1 AURKB BBC3 BEX3 BIRC5 C1orf198 C1orf226 C2orf80 CADM3 CALB2 CAVIN1 CCDC8 CCDC80 CD151 CD44 CD63 CDCA7L CDH2 CDKN1A CENPE CENPF CHD5 CHL1 CHODL CHRD CLU CNIH3 CNRIP1 COL18A1 COL22A1 COL9A3 COMT COTL1 COX6C CPS1 CRACDL CRYAB CX3CL1 CYSTM1 DBNDD1 DCX DDIT4 DDR2 DDX6 DHCR7 DIRAS3 DNAH5 DSCAM EMP1 EMP2 ESCO2 FAM43A FBN2 FBXO32 FBXW4 FGF1 FGFBP3 FMNL2 GABBR2 GALNT17 GAP43 GATM GBP1 GBX2 GDF15 GFAP GPD1L GPNMB GPR176 GSN GUCY1B1 H2AZ1 HAUS1 HIVEP3 HK2 HMGB1 HMGB2 HS3ST3B1 HSPA12A HTATIP2 IGFBP7 IGSF3 INSYN2A IRS2 ISLR KCNIP4 KCNQ2 KIF15 KIF20A KIF2C KIN KNSTRN LAMA4 LIPA LMNB1 LMO1 LONRF2 LRATD1 LRP1 LRRC8A LYPD6 LYPLA1 MACF1 MAPK4 MARVELD1 MCM6 MCUB MDM2 MGLL MKI67 MMP2 MYH14 MYO5B MYOF NDUFAF8 NEFL NEFM NES NHSL1 NIBAN2 NID1 NKAPL NPTXR NPY NPY5R NRBP2 NRN1 NRXN3 NTN1 NUCKS1 NUPR1 NUSAP1 OLIG1 PAX6 PCDH7 PCDHB16 PCLAF PCP4 PDGFRA PDLIM1 PEG10 PKDCC PLAT PLAU PLS3 PMP2 PMP22 PPP1R15A PRC1 PRDX1 PRSS23 PSAP PSIP1 PSRC1 PTGDS PTK2B PTN PTTG1 PXDC1 PXN PYGB RAB31 RAMP1 RBP1 RGMA RGS16 RGS4 RHOBTB3 RPS6 RPS6KA2 RRM1 S100A16 SCD SCD5 SCGN SDK2 SERPINE1 SLC1A3 SLC35A4 SMC2 SMC4 SMIM29 SMOC1 SP8 SPARC SPARCL1 SPATS2L SPOCD1 SRSF1 SRSF7 ST6GAL1 ST6GALNAC5 STK32A STMN1 STMN2 SYNE2 SYNM TACC3 TAGLN TCEAL9 TENM1 TENM3 TENM4 TMEM260 TMT1B TMTC2 TNFRSF10B TNFRSF12A TOP2A TPM1 TPX2 TRIM26 TRIO TRMT5 TSC22D1 TXNIP UBALD2 VWA1 ZC3H15 ZNF503

Column: EPI-66-4538-s005.xlsx-NTCnoRAPAPROLIFRAPA-genname
Genes (288): A2M ACSBG1 ACTG1 ADAMTS4 ADCY1 ADGRE5 ADGRL4 AGRN AGT AHNAK2 ALPK2 ANKRD12 APOD APOE AQP4 ARHGEF2 ARHGEF7 ASS1 ASTN2 ATP1B2 ATXN2 ATXN2L B3GAT1 B4GALT5 BASP1 BBC3 BCL11A BEST3 BNIP3L BRI3 BRINP1 BTF3 C2orf80 C5orf63 CACNG4 CAPN2 CCDC80 CCN2 CCND1 CCND2 CD151 CDC42EP4 CDKN1A CDON CEP126 CHL1 CHST11 CKB CLEC2B CNIH2 CNIH3 CNN2 COL11A1 COL27A1 COL2A1 COPG2 COTL1 CREB3L1 CREB5 CRYAB CTNNBIP1 CXCL14 CYRIA DBI DBNDD1 DDIT4 DECR1 DGKZ DIRAS3 DLL3 DLX5 DNAJC9 DSCAM DSCAML1 DSEL DUSP6 EEF1A1 EEF2 EFS EIF3E EIF3F EIF4B EMP1 EMP2 EMP3 ENO1 EPHB1 EPHB3 ESYT1 ETS1 FAM168A FAM171B FBXO17 FCGR2A FKBP1A FSCN1 FZD8 GABBR2 GAP43 GAREM1 GAS6 GBP1 GLIPR2 GNAO1 GNG11 GPC1 H3-3A HES1 HNRNPA1 HNRNPA2B1 HS3ST3B1 HSP90AA1 HSPD1 ID1 IFITM2 IFITM3 IGBP1 IGFBP7 IL17RD ILDR2 IQCK IRAG1 ISLR2 ITM2B ITM2C ITPR2 JPT1 KCNMB1 KCNQ2 KIRREL3 KLHL4 KREMEN1 LGI4 LMO1 LPL LRATD1 LTBP2 MARVELD1 MBOAT2 MCM2 MEGF10 MEST MGAT5B MRC2 MYH9 MYT1L NACA NAP1L1 NATD1 NCAM1 NCAN NDUFAF8 NDUFB7 NDUFS5 NEFL NEFM NES NFKBIB NIBAN1 NID1 NKAIN3 NME1 NNAT NOP53 NPY NPY5R NTN1 NUPR1 OLFM1 P2RX7 PABPC1 PAX6 PCBP4 PCDH8 PDAP1 PDGFRA PDLIM1 PDPN PEG10 PHGDH PHLPP1 PIK3R3 PKDCC PKIB PLAT PLCB4 PLIN2 PMP2 PNP PODXL PRPS1 PTK2B PTPRN2 PYCR1 RBP1 REC8 RGMA RGS16 RHOBTB3 RHOQ RND2 RPL15 RPL27A RPL3 RPL30 RPL34 RPL35A RPL5 RPS20 RPS27L RPS4X RPS6 RPS8 RUVBL2 S100A16 S100B SARNP SAT1 SCD5 SCG2 SCN2A SCN3A SDCBP SDK2 SEL1L3 SEMA4B SEPTIN11 SERPINE1 SERPINH1 SESN2 SESN3 SFXN5 SHMT2 SLC38A1 SLC44A2 SLU7 SMIM3 SMIM5 SOCS3 SORCS2 SP8 SPARCL1 SPATS2L SPRY4 SRPX ST6GALNAC5 STARD7 STK32A STMN1 STMN2 STMN4 SYBU TAGLN TARS1 TCEAL7 TCEAL9 TENM1 TENM3 TFAP4 TIMP2 TKT TMEM123 TMEM170B TMSB10 TMTC2 TNC TRIAP1 TRIB2 TRIL TRIM26 TSC22D1 TUBA1A TUBA1B TUBA1C TUBB3 TXNIP UBALD2 UBTD1 UNC5B VGF VIM YARS1 ZCCHC24 ZFHX4 ZMAT3 ZNF106 ZNF395 ZNF618

Column: EPI-66-4538-s005.xlsx-NTCnoRAPADIFFnoRAPA-genname
Genes (546): A2M ABCA1 ABCB4 ACTN1 ACVR1 ADAMTS14 ADAMTS3 ADAMTSL1 ADK ADNP2 AEN AGRN AKAP6 AKIP1 ALPK2 AMER2 ANKRD1 ANKRD36B ANKRD36C ANXA11 APC APLP2 APOBEC3C APOL1 AQP4 ARHGAP29 ARID5B ARL2 ASCL1 ATF4 ATP1A1 ATP1A2 ATP1B1 ATP6V0E1 ATP6V0E2 ATP6V1F B3GNT5 B4GALT1 BAALC BAG3 BAX BBC3 BCL11B BCL3 BEX1 BLVRB BMP4 BRI3 BRINP1 BTG1 C6orf118 C6orf89 CALB2 CAPN3 CAPNS1 CARD10 CASTOR1 CCDC77 CCDC88A CCDC9B CCN1 CCN2 CCT2 CD151 CD24 CD276 CD47 CD63 CD81 CDH1 CDK5R1 CDKN1A CDKN3 CDON CEBPG CELF4 CELF5 CENPF CENPN CENPU CENPV CEP128 CEP135 CES2 CETN3 CFAP90 CHD5 CHMP3 CHODL CHPF CHPF2 CHST10 CLCN7 CLDND1 CLSPN CLU CMIP CNPY4 COL18A1 COL4A2 COL5A1 COL6A1 COL6A2 COLGALT2 COPG2 CPLX2 CPT1A CPZ CRACD CRYAB CSPG5 CTSD CTSH CXCL14 DAAM1 DBNDD1 DCX DDX3X DDX46 DGCR2 DGKA DHRS3 DLC1 DLX5 DLX6 DNAH11 DOK7 DPCD DPYSL2 DTNBP1 DUSP1 DUSP6 DYNC1H1 ECRG4 EEF1D EEF1G EEF2 EFNA5 EFNB2 EGR1 ELAVL3 ELAVL4 ELFN1 ELOVL2 ENC1 EPB41L3 EPCIP EPHB2 EPS8L2 ERBB4 ETFB ETV1 FAM107A FAM181A FAM204A FBLL1 FBLN5 FBXL16 FCGRT FDXR FERMT2 FGF1 FGFRL1 FKBP10 FLNA FLNB FMN2 FMNL2 FSTL3 FTL FUT9 FYN FZD2 G0S2 G6PD GAA GABARAP GALNT17 GAPDH GARRE1 GATB GATM GBX2 GFAP GGCT GGH GJA1 GLIS2 GLMP GNAI2 GNG2 GPATCH8 GPC1 GPR158 GPR37 GPR39 GPRC5B GPX4 GRIA4 GRIN2A GRN GRSF1 GSE1 GSS GTF2F2 GUCY1A1 H3-3B HBEGF HECA HEXA HLA-A HLA-B HMG20B HMGB2 HMGCR HMGCS1 HNRNPA3 HNRNPDL HNRNPF HSD17B14 HSPA2 HYOU1 ICAM1 ID4 IER2 IFFO2 IFI27L2 IFI6 IFT57 IGFBP5 IGFBP6 IL13RA1 IL32 ILDR2 INA INHBB INPP5D IRAG1 ISLR2 JADE2 JUN KAT6B KCND3 KDELR1 KHDRBS1 KIAA1217 KIDINS220 KIF21B KIF26A KIF2A KIF5C KLF6 KLF7 KLHDC8A L1CAM LAGE3 LAMA5 LBR LEFTY2 LGALS3BP LHFPL4 LIMA1 LOXL1 LOXL4 LRP10 LRPAP1 LRRC3B LTBP3 LY6H MAGEH1 MAGI1 MAOB MAP1B MAP4 MAPK4 MARCKSL1 MARVELD1 MAVS MCL1 MDFI MDK MDM2 MEGF6 MEST MEX3C MFSD2A MGAT4B MGAT5 MLLT11 MMP14 MMP19 MND1 MPC1 MRC2 MT2A MYH10 MYH9 MYT1 NADSYN1 NAGLU NAP1L3 NAV1 NBPF14 NCAN NCOR2 NDUFA11 NDUFAF8 NDUFB1 NEFL NEK11 NEXN NFIA NFIX NGFR NIBAN2 NKAIN3 NMNAT2 NMT1 NNAT NOL4 NOP58 NOTCH1 NPAS3 NPC2 NPY NR1D2 NR2F1 NR4A1 NR4A3 NRP2 NRXN1 NRXN3 NSG1 NSG2 NSUN7 NT5DC3 NTN1 NUCB1 NUDT10 OLFML1 OS9 OTX2 P4HB PAK3 PAPPA PCLAF PDE4D PDLIM1 PER1 PFKFB3 PFKL PFKP PGPEP1 PHF21B PHLDA3 PIGM PIGT PKIA PKM PLA2G4C PLAAT4 PLAU PLCD3 PLOD1 PMEPA1 PMP22 POLH PPDPF PPFIBP2 PPP1CB PPP1R3B PRC1 PSAP PSIP1 PSMB10 PSME1 PSRC1 PTGIS PTMA PTPA PTPRN PTX3 RAB11FIP1 RAB3B RANBP17 RASD1 RBMS3 RCAN1 RFX4 RGS2 RGS3 RGS4 RHOC RND2 RNF10 RNF181 RNF213 ROM1 RPL12 RPL13 RPL18 RPL27A RPL3 RPL34 RPL35A RPL36 RPL36A RPL37 RPL37A RPL39 RPL8 RPLP1 RPLP2 RPRM RPS21 RPS29 RPS3 RPS6KL1 RRAD RRAS RRBP1 RTN1 RUFY2 RUNDC3A RUNX1T1 S100A11 SBK1 SCG2 SCGN SDC1 SDF4 SEC11C SEMA3B SEPTIN3 SERF2 SERPINE1 SERPINE2 SESTD1 SFPQ SH2B1 SH2D3C SHROOM4 SIRAL2 SLC12A4 SLC16A14 SLC25A25 SLC25A39 SLC2A1 SLC33A2 SLC38A10 SLC3A2 SLC41A1 SLC4A11 SLC7A5 SLCO1C1 SMARCA2 SMIM29 SNN SNRPA1 SNX8 SORBS1 SORCS2 SOX11 SOX2 SPAG16 SPARC SPARCL1 SPOCK1 SPOCK2 SPON1 SPON2 SPRYD3 SRF SRSF2 SRSF3 SRSF7 SSH3 ST6GAL1 ST7L ST8SIA3 STMN1 STMN2 SYNCRIP SYNPO SYNPR SYT1 TAGLN3 TAPBP TCEAL9 TCF4 TCN2 TF TGFB3 THBS1 THBS4 THRB TIMP2 TKT TLN1 TMEM132A TMEM132E TMEM134 TMEM151B TMPO TMSB15A TNC TNFAIP2 TNIP1 TNRC6C TNS3 TOLLIP TOM1L2 TOP2A TOPORS TOX2 TPP1 TRIM47 TRIP6 TRMT5 TSHZ3 TSPAN18 TUBB3 TXNIP TYK2 UBD UBE2C UBXN1 UBXN6 UNC13A UPP1 UQCC5 UQCRB USF2 USP16 VAT1 VAT1L VSIR VWA1 WDR83OS WDR86 WNT2B XPC ZFP36 ZNF488 ZNF502 ZNF524

Column: EPI-66-4538-s005.xlsx-NTCnoRAPADIFFRAPA-genname
Genes (449): A2M ABAT ABI2 ABLIM1 ACTN1 ADAMTS3 ADAMTSL1 ADD3 ADORA1 ADRM1 ADTRP AEN AHDC1 AHNAK AMBRA1 AMOTL2 ANKRD1 ANKRD26 ANKRD36C AP1S1 APC APLP2 APOBEC3C APOL1 AQP4 ARID5B ARPC1B ASCL1 ATP1A1 ATP6AP1 ATP6V0E2 B4GALT1 BAX BBC3 BCAN BCL2 BCL3 BGN BICD1 BMP4 BMP7 BOD1L1 C1QTNF6 C1orf122 C2orf72 C5orf63 C6orf118 CADM2 CAPNS1 CAV2 CCDC80 CCDC81 CCDC85C CCDC88A CCN1 CCN2 CCT2 CD24 CD276 CD34 CD47 CD81 CD99L2 CDK16 CDK4 CDK6 CDKN1A CDKN2A CDON CEBPG CEP290 CETN2 CFAP126 CFAP210 CFAP276 CFAP90 CHD1 CHD3 CHI3L1 CHI3L2 CHN1 CHODL CHST10 CHTF8 CLDND1 CLSTN3 CNN1 CNTNAP2 COL26A1 COL2A1 COL4A2 COL5A1 COLGALT2 CREB3L1 CRIM1 CRISPLD1 CSNK1G3 CTSH CXCL14 CYFIP2 CYP26A1 DBNDD1 DBX2 DDIT4 DDX5 DGKA DHRS3 DIO2 DLC1 DMD DMRT2 DMTF1 DNER DPP9 DPYSL2 DPYSL3 DST DUSP1 DUSP6 DYNC1H1 DYNC2H1 ECE1 ECRG4 EEF1A1 EEIG1 EFNA5 EFNB2 EGR1 EML3 EMP1 EMP2 EPB41L4B EPHB2 ERBB4 ERBIN ETFB ETV1 F11R FAM181A FASN FAT1 FAT3 FBLN5 FBXO32 FDXR FERMT2 FEZF2 FJX1 FKBP10 FMN2 FNBP1L FSTL3 G0S2 GAB1 GADD45B GAL3ST4 GALNT10 GALNT17 GAP43 GAPDH GATB GATM GDI2 GGH GJA1 GLO1 GNG11 GPC1 GPR37 GRIA4 GRIN2A GRM7 GYPC HACD3 HECA HLA-A HLA-B HMGB2 HMGCR HMGCS1 HPS1 HSD17B14 HSPA2 ICE1 ID4 IER5L IFFO2 IFI27L2 IFI6 IFT57 IGFBP2 IGFBP3 IGFBP5 IGFBP6 IL17D IMP3 INHBB IRS1 ITGA7 JADE1 JMJD1C JMY JPT1 KCNJ13 KCNJ2 KIRREL3 KLF6 KLF7 KLF9 KLHDC4 KLHL28 KMT5C LAMA4 LANCL1 LAPTM4A LATS2 LBH LEFTY2 LIMA1 LIMCH1 LIMK1 LIN52 LOXL1 LOXL4 LPCAT2 LRATD2 LRRC17 LRRC2 LRRIQ1 LTBP3 MAF MAN1C1 MAPK4 MBNL2 MCHR1 MCRIP1 MDFI MED15 MEGF10 MFSD2A MIDEAS MKNK2 MNS1 MPDZ MSMO1 MT2A MTUS1 MYO1D MYO5B NAV1 NCOR2 NDUFA11 NDUFAF8 NDUFB1 NDUFB2 NEBL NEDD9 NEFL NEK11 NFIA NGFR NIBAN1 NKAIN3 NMT1 NNAT NR2F1 NR4A1 NR4A3 NT5DC3 NTN1 NUB1 NUDT13 NUPR1 NUTF2 OAS1 OLFML1 OSBPL1A OTX2 P4HB PAAF1 PAIP2 PAK1 PALLD PAPLN PARG PCBP4 PCDH10 PCM1 PDLIM1 PDLIM4 PDPN PELI2 PFKL PGPEP1 PHC2 PHLDA3 PHLPP1 PHPT1 PIGM PIK3R3 PKM PLAAT3 PLAAT4 PLAT PLAU PLCD3 PLPP3 PLPP7 PLPPR4 PMEPA1 PMP22 PNPLA8 PNPO POLH PPIL6 PPP1CB PPP1R14B PSAP PSIP1 PSMB10 PTCH1 PTGDS PTGES2 PTGFRN PTPA PTTG1 PTX3 PXDC1 RAB11FIP1 RAB3B RASSF8 RB1CC1 RBP1 RCAN1 RCBTB1 RCOR1 REC8 RGMA RGS3 RGS5 RHOC RNF10 RNF19A RNF217 ROM1 RPRM RRAD RYBP S100A11 S100A13 S100A16 SAMD8 SBDS SCAPER SDC1 SDC2 SELENON SEMA5B SEMA6D SERPINA3 SERPINE1 SERPINE2 SERPINH1 SESN2 SETD7 SFRP4 SGO2 SH2D5 SH3BP1 SHISA5 SLC12A4 SLC2A1 SLC3A2 SLC7A5 SLK SMC3 SMC5 SNX30 SOD2 SORBS1 SORBS2 SORCS2 SOX9 SPAG16 SPOCK1 SPON1 SPON2 SPTBN1 SRGAP2B SSB ST7L STC2 STMN4 STRA6 SULF2 SYNPO SYT1 TAC3 TAPBP TCN2 TEAD1 TF TFPI2 TGFB3 THBS1 THBS4 THY1 TIMP3 TKT TMEM130 TMEM132E TMEM158 TMEM47 TMTC2 TNFAIP2 TOX2 TOX3 TPI1 TRIM47 TRIM52 TRIOBP TSPAN18 TTC3 TWF2 UBA1 UBD UBE2H UCHL5 UQCR11 UQCRQ USP16 VAT1L VIM WARS1 WDR86 WLS WNK1 WNT2B WWC1 WWC2 YKT6 ZC2HC1A ZFP36 ZNF428 ZNF488 ZNF518A ZNF518B ZNF608 ZNF703
